Paper: PMC7573876
Gene lists read by software from the paper's tables and supplementary files (Rummagene). Names were converted to human gene symbols, whatever the organism studied; row order is not kept.

Column: ol-20-06-12171.nxml--Gene; ol-20-06-12171.nxml--Diagnostic_marker
Caption: CHK1 and DHX9 was 0.930, 0.895, 0.883 and 0.727, respectively, according to RSEM analysis (**Table VI**)  Sensitivity and specificity of hepatocellular carcinoma diagnosis by analyzing the expression of MCM3 and its interacting proteinsMCM2MCM3MCM5CHK1DHX9Model 1 (CHK1 and MCM3)aModel 2 (DHX9 and MCM3)bModel 3 (MCM2, MCM3 and MCM5)c
Genes (5): DHX9 CHEK1 MCM5 MCM3 MCM2
